Paper: PMC8927344
Gene lists read by software from the paper's tables and supplementary files (Rummagene). Names were converted to human gene symbols, whatever the organism studied; row order is not kept.

Column: 41416_2021_1621_MOESM2_ESM.docx-3-ADAM8
Caption: and differentially regulated in the TC (Supplemental Table S2A for TF and Supplemental Table **S2B**)  SUPPLEMENTAL MATERIAL
Genes (34): CD24 ADAM9 C3 ADAM15 BMP4 ADGRB3 BMPR1A CCL8 ALOX5 CCL11 AP1M2 CCR2 CAMP ANGPT1 CAMK2A ANGPT2 ADAM17 CAV1 CAMK2D BMPR1B C1S AKT1 ADGRB1 C3AR1 ALDOA CCR3 CASP8 ANPEP ADD1 BMP5 CCL5 CD34 ATP5IF1 CCL21

Column: 41416_2021_1621_MOESM2_ESM.docx-3-CD36
Caption: and differentially regulated in the TC (Supplemental Table S2A for TF and Supplemental Table **S2B**)  SUPPLEMENTAL MATERIAL
Genes (35): CEACAM6 CRIP2 CXCR3 DLC1 CDH11 CHAD CXCL8 CREBBP CEACAM5 CXCL10 CXADR CST7 CHI3L1 CXCR2 CEACAM1 CD44 CRISPLD2 CYBB CXCL13 CX3CL1 CDC42 COL1A2 CLU CXCR4 CFP CD46 CXCL12 CIB1 CXCL17 DLG1 CXCL11 COL1A1 CTSL CTSH CTSG

Column: 41416_2021_1621_MOESM2_ESM.docx-3-DLL4
Caption: and differentially regulated in the TC (Supplemental Table S2A for TF and Supplemental Table **S2B**)  SUPPLEMENTAL MATERIAL
Genes (34): FN1 EPHA1 HRAS FASLG HLA-DPB1 HDAC5 HKDC1 F11R EPCAM HOXB3 GSN HK3 EPS8L1 EDN1 EPHB3 HSP90B1 FST EP300 FGL2 HMOX1 EGF FGFR2 HIF1A ENPP2 HOXB13 FLT1 HIPK1 HK2 EPAS1 GREM1 FLI1 HIPK2 GPI HPSE

Column: 41416_2021_1621_MOESM2_ESM.docx-3-ICAM1
Caption: and differentially regulated in the TC (Supplemental Table S2A for TF and Supplemental Table **S2B**)  SUPPLEMENTAL MATERIAL
Genes (35): INHBE KLK3 ITGA8 ITGA6 ITGA5 ITGB2 ITGB7 ITGB1 IL13RA2 JAM2 IL10RA JAG1 ID2 ITGB3 IL15 IRF6 ITGA9 IGF1 KISS1 IL18 IL1A IFNG ITM2A ITGA1 IL33R IL11 IL6 JAM3 IL1RN ITGA3 IL1B ITGAM JUN KCNJ8 KDR

Column: 41416_2021_1621_MOESM2_ESM.docx-3-KRAS
Caption: and differentially regulated in the TC (Supplemental Table S2A for TF and Supplemental Table **S2B**)  SUPPLEMENTAL MATERIAL
Genes (35): NFATC2 MAPKAPK3 NCAM1 PIK3CG MMP3 MAP3K7 PDK1 PECAM1 LY96 PIK3R2 NDRG1 NTRK1 NFKB1 MTOR MAP2K1 MMP9 NRXN1 MMP13 MT3 MET NR4A3 PIK3CD MAPK3 MMP1 OAS1 PDPN MCAM MED1 PIK3CA MRC1 PIK3R1 MAPK1 LGALS1 LRG1 NOTCH1

Column: 41416_2021_1621_MOESM2_ESM.docx-3-PIK3R6
Caption: and differentially regulated in the TC (Supplemental Table S2A for TF and Supplemental Table **S2B**)  SUPPLEMENTAL MATERIAL
Genes (35): PTPRB PYCARD PRKCB PTX3 RAC1 PTK2 PLAUR PXDN PLCG2 PLAU PTK2B PKNOX1 PLA2G3 PRR15L PLA2G2A RPS6KB1 PLA2G2D RORA RGCC CAVIN1 ROCK1 PLS1 RPS27A RB1 PKM PITX2 RHOA PLCG1 PKN1 PRF1 RAF1 RRAS RBPJ PTPRC RBM47

Column: 41416_2021_1621_MOESM2_ESM.docx-3-RUNX1
Caption: and differentially regulated in the TC (Supplemental Table S2A for TF and Supplemental Table **S2B**)  SUPPLEMENTAL MATERIAL
Genes (35): STAT3 SHB SFRP1 TBX1 SOD1 SMOC1 SMAD5 SELE S100A7 TAL1 SSTR2 SETD2 SERINC5 STAB2 SFRP2 SDC4 SMAD3 SRF SERPINE1 SIRT1 S100A14 SLPI SRC SYK SCNN1A TBX4 SH2B3 TACSTD2 STAT1 SRPK2 SERPINA1 SV2B TCF3 SERPING1 S1PR1

Column: 41416_2021_1621_MOESM2_ESM.docx-3-TDGF1
Caption: and differentially regulated in the TC (Supplemental Table S2A for TF and Supplemental Table **S2B**)  SUPPLEMENTAL MATERIAL
Genes (28): TLR4 TNF WIPF1 ZC3H12A TNFSF13 WNT5A TOM1L1 VSIG4 TMC6 TNFSF12 TIMP2 TGFBR2 VAMP8 VEGFA UBA52 TNFSF10 VCAM1 TNC TIE1 THY1 TGFB1 THBS1 ZEB1 TNFRSF12A VEGFC VIM VWA2 VAV2

Column: 41416_2021_1621_MOESM2_ESM.docx-4-
Caption: and differentially regulated in the TC (Supplemental Table S2A for TF and Supplemental Table **S2B**)  SUPPLEMENTAL MATERIAL
Genes (73): EPHA1 CEACAM5 TOM1L1 PITX2 TBX4 MCAM SERPINE1 ITGA8 DLL4 BMP5 CDH11 MT3 PRR15L SFRP1 ADGRB3 IL6 MMP13 SLPI VEGFC MMP3 CX3CL1 CTSG ADGRB1 IL15 INHBE SMOC1 CCL11 KLK3 TNFRSF12A PKNOX1 MET ITGA3 IL13RA2 SCNN1A KISS1 BMPR1B IGF1 EPS8L1 SV2B PLS1 ITGB3 HKDC1 PLA2G2A LRG1 GREM1 ANGPT2 WNT5A VWA2 PLA2G3 TIE1 EGF CAVIN1 PTPRB TNC IFNG PIK3R6 STAB2 CEACAM1 RRAS IL1B CRIPTO CXCL17 TACSTD2 HOXB13 PTX3 SSTR2 MMP1 CAMK2A FST IL1A SHB NRXN1 CHAD
